Source: Rummagene, which extracts columns of genes from supplementary tables. Genes are given as human symbols even where the study used another organism, and not in the table's order.

Genes (114): DLX5 PMM2 GNE GLB1 DCT XIRP1 SPATC1L TMEM131L MCM3AP JMJD4 CAPN10 PKHD1 TPPP CARD14 CHSY1 PTGDR SEMA5A WDR27 MYO18A ENTR1 MEP1A ZNF653 GNA12 EIF2B2 TK2 SHISA6 METTL4 GLDC MRPS30 KRTAP10-3 GPR142 PACS2 ZNF761 PRRC2A LETM2 ZBED8L PDZD8 ACAP3 KIF14 CERCAM MGST2 VWC2L CYP39A1 ZNF77 KDSR CYFIP2 IQSEC1 FBRSL1 HBD TMPRSS3 EPS8 SYNE2 RIMS2 BICD2 CSMD3 KCTD14 IFT172 CFAP73 ESR2 SPMIP3 LDLRAD4 FUT5 LETMD1 COL1A1 SYTL2 GLE1 CPSF3 HTRA3 OTUD3 PALM3 SLC13A5 SLCO5A1 GTPBP10 UGT2B4 MROH9 KAT14 MUC16 PDZD2 IFI16 SEMA4B KDM4E GAA UGT1A6 JMJD1C BAHCC1 CAPN15 FGFBP3 CCDC66 FBXO39 CAD TUBD1 C4BPA FIBCD1 MSH5 COQ8B AMPD1 PANK1 SI OR10G3 HSPA14 RPP21 COLEC12 ARHGEF2 HCN2 NADSYN1 PCNT SLIT3 SLC52A2 XRCC4 WDR90 CUBN BAIAP3 CFTR FREM3
Column: 41467_2022_28330_MOESM4_ESM.xlsx-Sheet1-Gene
Caption: deficit of observed homozygous carriers, versus the expected number, in a population set of **1**  Supplementary Data 1

Genes (5): SLC52A2 CPSF3 GNE SLC13A5 GLB1
Column: 41467_2022_Article_28330.nxml--Gene
Caption: deficit of observed homozygous carriers, versus the expected number, in a population set of **1**  Missense variants with a complete deficit of observed homozygous carriers, versus an expected number in the population set of 153,054 Icelanders, that present in homozygous state in the clinical WGS setSLC52A2SLC13A5GLB1CPSF3GNE

Paper: PMC8817032
